Paper: PMC7941983
Gene lists read by software from the paper's tables and supplementary files (Rummagene). Names were converted to human gene symbols, whatever the organism studied; row order is not kept.

Column: 13024_2021_Article_435.nxml--Antibody
Caption: Lysates were prepared in RIPA buffer (Santa Cruz Biotech., sc-**2**)  Details of the primary antibodies used in the studyACTBCTSDCYCGAPDHGSTHDAC6LAMP2LC3BMFN2OPTNSQSTM1PARLParkinPDHPGC-1αPINK1RHOT1p-TBK1 (Ser172)TBK1TFAMTOMM20UbK63-UbULK1
Genes (18): PINK1 CTSD MFN2 CYCS TBK1 HDAC6 ACTB MAP1LC3B LAMP2 TOMM20 SQSTM1 ULK1 TFAM PARL PDP1 OPTN RHOT1 GAPDH
